Paper: PMC11633500
Gene lists read by software from the paper's tables and supplementary files (Rummagene). Names were converted to human gene symbols, whatever the organism studied; row order is not kept.

Column: ADVS-11-2406876-s001.docx-3-Antibody
Genes (20): LATS1, CD19, CD63, CD14, PDCD6IP, CD9, CD68, GAPDH, TSG101, YAP1, RUNX2, BGLAP, THY1, STAT3, CD34, PTPRC, NT5E, MMP14, IL17A, CD86
